Paper: PMC13562547
Gene lists read by software from the paper's tables and supplementary files (Rummagene). Names were converted to human gene symbols, whatever the organism studied; row order is not kept.

Column: 44321_2026_502_MOESM3_ESM.xlsx-Table_EV2-Unnamed_10
Genes (1712): AADAC, AAMDC, AASS, ABAT, ABCA1, ABCA13, ABCB8, ABCC5, ABCG1, ABHD17B, ABHD18, ABHD3, ABHD5, ABLIM1, ABO, ACAP3, ACAT2, ACKR3, ACSF3, ACSL3, ACTB, ADA2, ADAM17, ADAM28, ADAMTSL4, ADCY9, ADGRE5, ADGRF1, ADGRG1, ADGRV1, ADH1C, ADRB1, ADRB2, ADSL, ADSS2, AEBP2, AFF4, AGA, AGO3, AGPAT2, AGR3, AHDC1, AHNAK, AHNAK2, AHR, AKAP10, AKAP8, AKAP8L, AKR1C2, AKR1C3, ALDH1A3, ALDH3A1, ALDH9A1, ALG5, ALOX15, ALPK1, ALS2CL, AMD1, AMMECR1L, AMOTL2, AMT, ANG, ANKHD1, ANKRA2, ANKRD28, ANKRD36C, ANKRD37, ANKRD49, ANO9, ANXA1, ANXA3, ANXA7, AP1S1, AP1S3, AP2B1, AP3D1, AP4S1, APIP, APLP2, APOC1, APOE, APOL6, AREG, ARF4, ARFIP2, ARG2, ARHGAP23, ARHGAP26, ARHGAP27, ARHGAP8, ARHGEF35, ARHGEF5, ARHGEF7, ARID1B, ARIH1, ARL1, ARL16, ARL17A, ARL5B, ARRDC4, ARSA, ARSG, ARSJ, ASAP1, ASL, ASRGL1, ATAD2, ATAD2B, ATAT1, ATF3, ATF4, ATF5, ATF7IP2, ATG4D, ATN1, ATP12A, ATP1B3, ATP2A3, ATP5F1E, ATP5ME, ATP5MJ, ATP5MK, ATP6AP1, ATP6V0B, ATP6V0E1, ATP6V1C2, ATP8A1, ATP9A, ATRAID, ATXN2, ATXN2L, ATXN7, AZGP1, B3GALNT2, B3GNT5, B4GALT1, BAALC, BAG1, BAG3, BAG5, BAIAP2, BARD1, BARX2, BASP1, BCAP31, BCAR3, BCAS1, BCL10, BCL2, BCL2L1, BCL2L2, BCL6, BCLAF1, BEND5, BEX3, BICD2, BID, BIK, BLZF1, BMP3, BNIP2, BOLA2, BPIFA1, BPIFB1, BRD2, BRD9, BTAF1, BTBD19, BTG2, BTN3A3, BTNL9, C1orf52, C1orf74, C3, C3orf52, C3orf62, C5AR1, C6orf132, C6orf62, C6orf89, C9orf72, CA5B, CACHD1, CAMK2D, CAMK2G, CAMSAP1, CANT1, CAP2, CAPG, CARD19, CARF, CARM1, CASP1, CATSPER2, CAVIN1, CAVIN2, CBFA2T2, CBX4, CC2D1A, CCAR2, CCDC14, CCDC80, CCDC85C, CCDC88A, CCDC88C, CCL28, CCN1, CCN2, CCNK, CCNL1, CCNL2, CCNYL1, CCP110, CCPG1, CCT7, CCZ1, CD151, CD200R1, CD2BP2, CD38, CD55, CD59, CD63, CD99, CDC42BPB, CDC42BPG, CDK13, CDK16, CDK19, CDKN1A, CDKN2AIP, CDR2, CEACAM5, CEACAM6, CEBPA, CEBPD, CELF2, CEMIP2, CENPV, CEP192, CEP20, CEP85L, CEP95, CERS4, CES1, CES2, CETN3, CFD, CFL2, CFLAR, CFTR, CHD2, CHD7, CHFR, CHL1, CHORDC1, CHP2, CHPT1, CHRAC1, CHST6, CHSY1, CIB1, CIITA, CILK1, CIMAP1B, CIMIP1, CITED2, CKS2, CLASRP, CLCN3, CLDN1, CLDN10, CLDN23, CLDN4, CLDN8, CLEC2B, CLIC1, CLIC3, CLIP4, CLK1, CLNS1A, CLSTN1, CLTB, CMAS, CMC2, CNFN, CNKSR3, CNOT3, CNST, CNTN3, CNTNAP3B, CNTRL, COG7, COL1A1, COL27A1, COPB2, COPG2, COQ4, COQ7, COQ8B, CORO1C, COTL1, COX17, COX7A1, COX7C, CP, CPD, CPE, CPEB2, CPEB3, CPNE3, CPNE8, CPTP, CRABP2, CRAMP1, CREB3L1, CREB5, CREBRF, CREBZF, CRELD2, CRIP1, CRIP2, CRKL, CRYM, CRYZL1, CS, CSAD, CSF3R, CSKMT, CSRNP1, CSRNP2, CST3, CTBP1, CTBP2, CTNNA1, CTPS1, CTTNBP2, CUEDC1, CUL9, CXCL1, CXCL2, CXCL6, CXCL8, CXXC4, CYB5D1, CYB5R1, CYBRD1, CYCS, CYP26A1, CYP2F1, CYP2S1, CYP51A1, CYSLTR1, CYTH2, D2HGDH, DAG1, DALRD3, DAPL1, DBI, DBP, DCAF1, DCAF11, DCAF4, DCAF5, DCLRE1C, DCTN3, DCTN5, DCUN1D3, DCXR, DDAH1, DDIT3, DDIT4, DDOST, DDR1, DDX11, DDX19A, DDX3X, DDX3Y, DDX5, DDX52, DDX56, DDX60, DEDD2, DEGS2, DENND3, DENND4C, DGAT1, DGKH, DHCR24, DHCR7, DHRS7, DIP2A, DIPK2A, DIS3L2, DLG1, DMRT3, DNAH5, DNAJA1, DNAJA4, DNAJB1, DNAJB4, DNAJB6, DNAJB9, DNAJC1, DNAJC10, DNAJC12, DNM1L, DOCK4, DOCK6, DOT1L, DPP9, DPYSL3, DTX4, DUOX1, DUOX2, DUOXA1, DUS1L, DUSP1, DUSP10, DUSP5, DVL2, DYNC2I2, DYRK1B, EBP, ECD, ECE1, ECHS1, EDN1, EDRF1, EFHC1, EFNA1, EFNA5, EFNB2, EGFR, EGR1, EGR2, EGR3, EHD4, EIF3C, EIF4A3, EIF4EBP1, ELAPOR1, ELF2, EMP1, EMP2, ENTR1, EPB41L5, EPCAM, EPHA2, EPHA4, EPPK1, EPRS1, EPSTI1, ERAP2, EREG, ERF, ERLIN2, ERN1, ERO1B, ERP29, ERRFI1, ESRP2, ETF1, ETNK1, ETS2, ETV3, EWSR1, EXOG, EXOSC4, EYA1, EZH2, EZR, F11R, FABP4, FABP5, FAF1, FAM107A, FAM114A1, FAM133B, FAM171A1, FAM20A, FAM221A, FAM241A, FAM3B, FAM3C, FAM3D, FAM53C, FAM76B, FARP2, FASTKD1, FBH1, FBLN1, FBXL18, FBXL20, FBXO3, FBXO33, FCER1G, FCGBP, FDFT1, FDPS, FEM1C, FER1L6, FERMT2, FGFBP1, FILIP1, FKBP14, FLCN, FLRT3, FN3K, FNBP4, FNDC3B, FNIP1, FOS, FOSB, FOSL1, FOSL2, FOXC1, FOXD1, FOXK1, FOXP1, FREM2, FRYL, FSTL1, FTH1, FUCA1, FURIN, FUS, FUT6, FYB2, G6PD, GABARAPL1, GABRP, GADD45A, GADD45B, GALNT3, GALNT4, GALNT5, GANAB, GANC, GARIN4, GARRE1, GAS2L1, GATA6, GATD1, GATM, GBA2, GBP1, GBP2, GBP4, GBP6, GCC2, GCH1, GCLC, GCLM, GCNT2, GDF15, GFM2, GGA1, GIGYF1, GJB1, GKAP1, GLCE, GLOD4, GLS, GLUD1, GLUL, GMDS, GNAI3, GNB5, GNG12, GNL3L, GNPTAB, GOLGA6L9, GOLGA8A, GOLGA8B, GPATCH2L, GPM6A, GPNMB, GPRC5A, GPRC5C, GPS2, GPT2, GPX2, GPX8, GRAMD2B, GRHL2, GRINA, GRN, GSDMC, GSK3A, GSN, GSTA1, GSTM4, GTF2IRD2, GTF3C5, GTPBP1, GUSB, H2AC6, H2BC21, H4C3, H6PD, HACD3, HADH, HAGH, HAP1, HAPSTR1, HBEGF, HBP1, HCAR2, HDAC6, HECA, HECTD4, HELZ2, HERC4, HERPUD1, HES1, HES4, HEXIM1, HIP1R, HIPK2, HIPK3, HLA-DQA1, HLA-DQA2, HLA-DRB5, HLA-E, HLA-F, HMGA1, HMGB2, HNRNPH1, HNRNPL, HNRNPU, HOMER1, HOMER3, HOOK3, HOXB2, HOXB3, HPGD, HRAS, HSD17B11, HSF2, HSP90AA1, HSPA1A, HSPA1B, HSPA8, HSPD1, HSPE1, HSPH1, HUNK, HYAL2, IBA57, ICAM1, ICE2, ID2, ID3, ID4, IDH1, IDO1, IER2, IER5, IER5L, IFFO2, IFI27, IFI27L2, IFI30, IFI35, IFI44, IFI44L, IFI6, IFIT2, IFIT3, IFITM1, IFITM10, IFITM2, IFITM3, IFNAR1, IFRD1, IGFBP2, IGFBP5, IL17RC, IL1RAP, IL6R, IMMP2L, ING3, ING5, INHBB, INPP4B, INPPL1, INSIG1, INTS10, INTS11, INTS6L, INTS8, INTU, IPMK, IQCN, IRAK3, IRF1, IRF2BP2, IRF3, IRF6, IRF7, IRF9, IRX2, IRX3, IRX5, ISG15, ISL1, ISYNA1, ITGA2, ITGB4, ITGB8, ITM2C, ITPKC, JAK1, JDP2, JMJD1C, JMJD6, JOSD1, JUN, JUNB, JUND, JUP, KANK1, KANSL1L, KANTR, KATNBL1, KATNIP, KBTBD7, KCNE3, KCNJ12, KCNK6, KCTD11, KCTD5, KDELR1, KDM2A, KDM3A, KDM4C, KDM5B, KDM6B, KHDC4, KIAA1217, KIF27, KIF5B, KIF9, KIFC1, KIFC2, KLF10, KLF11, KLF2, KLF4, KLF6, KLF9, KLHDC7B, KLHL14, KLHL15, KLHL21, KLHL23, KLK10, KLK11, KLK13, KMT5C, KPNA5, KRI1, KRT17, KRT23, KRT4, KRT5, KRT6A, KRT6B, KRT7, KYNU, LAG3, LAGE3, LAMB3, LAMP2, LAMTOR1, LAP3, LAPTM4A, LAYN, LBH, LCN2, LDLR, LDOC1, LENG8, LENG9, LFNG, LGALS1, LGALS3, LGALSL, LIAS, LIMA1, LINS1, LIPE, LLPH, LMAN1, LMAN2, LMCD1, LMNA, LMO3, LMO7, LMTK1, LPCAT4, LPIN3, LRIG3, LRPAP1, LRRC26, LRRC28, LRRC4, LRRC8B, LRRIQ1, LSMEM1, LY6D, LYPD2, LYPLA2, LYST, LYZ, LZIC, MACC1, MAFF, MAFG, MAFK, MAGED2, MAP2K3, MAP3K8, MAPK1IP1L, MAPK8IP3, MAPKBP1, MATCAP1, MB, MBD3, MBD5, MBOAT2, MBTD1, MCL1, MCM8, MCM9, MCTP2, MCUB, ME3, MED24, MED25, MED29, MEGF8, MEIS1, MEIS2, MEMO1, MEPCE, METTL15, METTL27, METTL2B, METTL8, MEX3C, MEX3D, MFHAS1, MGAT3, MGAT4B, MGLL, MGST3, MIA3, MIDEAS, MIDN, MIMS1, MIMS2, MINK1, MIS12, MKNK1, MKNK2, MLF1, MMP7, MNT, MOV10, MPDU1, MPG, MPRIP, MPZL1, MPZL3, MRNIP, MROH6, MRPL12, MRPL21, MRPL28, MRPL40, MRPL48, MRPS18A, MRPS26, MRPS6, MS4A8, MSL1, MSL2, MSLN, MSMO1, MUC13, MUC15, MUC2, MUC4, MUC5AC, MUC5B, MUS81, MVB12A, MX1, MX2, MXD1, MYADM, MYC, MYDGF, MYLIP, MYO10, MYO19, MYO1B, MYO1D, MYO9B, MYSM1, MZF1, N4BP2, NAA35, NAA60, NAB1, NABP1, NACA, NAIP, NAMPT, NARF, NASP, NAV2, NBEA, NBEAL2, NBL1, NBPF12, NCBP3, NCKAP5L, NCLN, NCOA4, NCOA7, NDEL1, NDRG2, NDUFA12, NDUFA3, NDUFAF4, NDUFAF8, NDUFB1, NDUFB8, NEDD9, NEK1, NEK8, NEK9, NEURL3, NEXMIF, NFAT5, NFATC1, NFATC2IP, NFATC3, NFIA, NFIL3, NFKB2, NFKBIA, NFKBIZ, NFXL1, NHERF2, NHLRC3, NIBAN1, NINJ1, NINL, NKX2-1, NKX3-1, NLRC5, NME2, NME3, NMT2, NOL3, NOP16, NOP2, NOP56, NOP58, NOSIP, NPC2, NPDC1, NPEPPS, NPHP3, NPIPB15, NPIPB5, NQO2, NR4A1, NR4A2, NR4A3, NRARP, NRBP2, NRG2, NSD2, NSUN4, NSUN5, NSUN6, NT5C3A, NT5DC2, NT5E, NTHL1, NTS, NUCB2, NUFIP2, NUMBL, NUP160, NUP98, NUTF2, NXF1, OAS1, OCLN, ODC1, ODF2L, OGA, OGFR, OGFRL1, OPA3, ORC6, ORMDL3, OTUD1, OTUD5, OVOL1, PABPN1, PACS1, PAF1, PAK1IP1, PALM2AKAP2, PALMD, PAQR8, PARP14, PARP4, PARP6, PARP9, PAX9, PAXIP1, PCCA, PCDH7, PCF11, PCMT1, PCNX4, PCSK5, PCSK7, PCYOX1, PDE10A, PDE12, PDE4D, PDE8B, PDIA3, PDIA6, PDK4, PDLIM4, PDLIM5, PDS5A, PEBP1, PELI1, PER1, PER2, PER3, PEX26, PFDN1, PFDN4, PFKFB2, PFKFB3, PGGHG, PHACTR4, PHF11, PHF8, PHIP, PHKG2, PHLDA2, PHLDB2, PI3, PIGA, PIGR, PIGX, PIK3C2G, PIK3IP1, PIK3R3, PILRB, PINK1, PIP4K2B, PIP5K1A, PIR, PITX1, PKD1, PKD2, PKIB, PKIG, PLA2G4B, PLAAT2, PLAAT4, PLAC8, PLBD1, PLCG2, PLEKHA3, PLEKHA7, PLEKHG2, PLEKHG6, PLEKHS1, PLIN2, PLIN5, PLK2, PLK3, PLPP2, PLPP3, PLSCR1, PLXNA2, PLXNA3, PLXNB1, PLXNB2, PM20D2, PMAIP1, PMEPA1, PML, PMS2, PMVK, PNISR, PNN, PNP, PNPLA2, PODXL, POLD2, POLG, POLG2, POLR2J3, POLR3E, POLR3GL, PON2, POR, POU2AF3, PPARGC1A, PPARGC1B, PPIF, PPIL3, PPP1R10, PPP1R12B, PPP1R13L, PPP1R15A, PPP1R15B, PPP1R3D, PPP1R7, PPP1R9B, PPP2R2A, PPP4R3A, PPRC1, PRICKLE2, PRKAB2, PRKCA, PRKCZ, PRKD2, PRKDC, PRPF38B, PRR12, PRR7, PRRC2A, PRRT2, PRRX2, PRSS12, PRSS22, PRXL2A, PSAP, PSCA, PSEN1, PSMB1, PSMB5, PSMB6, PSMC1, PSMC4, PSMD8, PSME1, PSME2, PSME4, PTBP1, PTGER4, PTGES, PTGFR, PTMS, PTN, PTOV1, PTPN14, PTPN2, PTPRK, PTPRT, PXDC1, PYGO2, RAB11FIP1, RAB12, RAB15, RAB21, RAB32, RAB34, RAB37, RAB3IP, RABGGTB, RABL2B, RAD9A, RALGAPA1, RALGDS, RALGPS2, RAP2B, RARRES1, RASD1, RASGEF1B, RASL11A, RBBP6, RBM23, RBM26, RBM38, RBM5, RBM6, RBM7, RBMS3, RBMXL1, RBP1, RCC1, RDH10, RDH13, REC8, REEP3, REEP5, RELCH, REPS1, RER1, RETREG1, REV3L, RFX1, RFX2, RFX3, RGL2, RGPD5, RGS17, RGS2, RHBDF2, RHBDL2, RHOB, RHOBTB3, RHOD, RHOG, RICTOR, RIMKLB, RIMS1, RIOK3, RLF, RMI1, RNASE4, RNASET2, RND3, RNF103, RNF138, RNF139, RNF152, RNF19B, RNF213, RNF39, RNF44, RNF5, RP1, RPAIN, RPGR, RRAD, RRAGD, RRAS, RRAS2, RRP1, RRS1, RSAD2, RSPH1, RSRC2, RTN3, RTN4, RUFY3, RUNX2, S100A13, S100A4, S100A6, S100A8, S100A9, SAA1, SACK1E, SAMD9, SAMD9L, SAMHD1, SANBR, SARAF, SAT1, SBDS, SCCPDH, SCGB1A1, SCGB2A1, SCGB3A1, SCGB3A2, SCIN, SCML1, SCNN1B, SCO2, SDC1, SDK1, SDR16C5, SEC11C, SEC24A, SEC61G, SECISBP2, SEH1L, SELENBP1, SELENOM, SEMA3C, SEMA4A, SENP2, SERF2, SERINC2, SERPINB1, SERPINB11, SERPINB13, SERPINB2, SERPINB3, SERPINB5, SERPINI2, SERTAD1, SETD4, SEZ6L2, SF3A2, SFN, SFPQ, SFXN1, SH2D3A, SH3YL1, SHF, SHFL, SIRAL2, SIRT1, SIRT2, SIRT5, SIVA1, SKAP2, SLAMF7, SLC12A2, SLC15A2, SLC16A1, SLC16A11, SLC16A9, SLC19A2, SLC1A5, SLC20A1, SLC22A23, SLC25A25, SLC25A28, SLC25A33, SLC25A44, SLC26A2, SLC31A1, SLC34A2, SLC35A2, SLC35E2B, SLC38A10, SLC38A2, SLC39A3, SLC40A1, SLC49A4, SLC4A7, SLC50A1, SLC5A1, SLC5A3, SLC5A8, SLC60A1, SLC60A2, SLC66A3, SLC75A1, SLCO4C1, SLITRK6, SMAD2, SMAD7, SMAGP, SMAP1, SMARCA4, SMARCC2, SMC4, SMCHD1, SMCO4, SMG1, SMPD3, SNCA, SNF8, SNRK, SNRPA, SNRPN, SNTB1, SNTB2, SOBP, SOCS1, SOCS3, SORL1, SOWAHB, SOWAHC, SOX4, SOX5, SOX9, SPAG9, SPARCL1, SPATA13, SPDEF, SPHK2, SPINK5, SPINT2, SPRY2, SPSB1, SPTLC1, SQLE, SRD5A1, SRD5A3, SREBF2, SREK1IP1, SRF, SRGAP3, SRGN, SRI, SRM, SRPRA, SRPX2, SRSF1, SRSF2, SRSF3, SRSF4, SRSF5, SRSF6, SS18L1, SSB, ST3GAL3, STAT1, STAT2, STAT3, STATH, STEAP1, STEAP3, STK17A, STK17B, STK33, STMN1, STOX2, STRA6, STRN3, STX5, STXBP2, SUGP2, SURF6, SYCE1L, SYMPK, SYNGR1, SYNJ2, SZT2, TAB3, TACC1, TACC2, TACSTD2, TADA3, TAF1D, TAF4, TAF5L, TALDO1, TANC2, TAP1, TAP2, TARS1, TBC1D17, TBC1D2, TBX1, TBX3, TCERG1, TCF4, TCF7, TCIM, TCN1, TCN2, TCOF1, TEAD1, TEAD3, TENT5A, TES, TEX264, TFAP2C, TFF3, TFRC, TGFBR2, TGIF1, TGOLN2, THBD, THEM4, THOC3, TICAM1, TIMP1, TINAGL1, TIPARP, TJP1, TLCD1, TLCD2, TLE3, TLE4, TLNRD1, TM9SF3, TMED10, TMED4, TMED9, TMEM107, TMEM141, TMEM161B, TMEM178B, TMEM179B, TMEM184A, TMEM200A, TMEM213, TMEM219, TMEM265, TMEM35B, TMEM40, TMEM41A, TMEM43, TMEM59, TMEM64, TMEM65, TMEM92, TMEM98, TMEM9B, TMPRSS11A, TMPRSS11D, TMSB10, TNFAIP3, TNFRSF10B, TNFRSF10D, TNFRSF19, TNS3, TOB2, TOMM20, TOR1AIP2, TP53I11, TP53INP2, TPM2, TPM4, TPPP, TPPP3, TPRN, TRA2A, TRA2B, TRAF3IP3, TRAF4, TRAPPC8, TRERF1, TRIB1, TRIM21, TRIM22, TRIM26, TRIM31, TRIM38, TRIM41, TRIM46, TRIM66, TRIM69, TRIM72, TRIM73, TRIP10, TRMT10B, TRMT9B, TRNAU1AP, TRNP1, TSC1, TSC22D2, TSC22D3, TSC22D4, TSHZ2, TSPAN1, TSPAN14, TSPAN3, TSPAN5, TSPAN6, TSPAN8, TSPO, TSPYL2, TST, TTBK2, TTC39B, TTC6, TUBA4A, TUBB4B, TUFT1, TULP4, TUT7, TXNDC11, TYMP, TYROBP, U2AF1, UBA6, UBA7, UBALD1, UBAP1, UBAP2, UBE2L6, UBE2S, UBXN1, UCKL1, UFM1, UGCG, UGDH, UHRF2, UPF2, UPF3B, UPK1B, UQCC2, URB1, USF1, USP38, USP42, USP49, UTP4, VAMP5, VMO1, VMP1, VPS13A, VPS37B, VPS45, VPS9D1, VSIG2, VTCN1, WARS1, WDFY2, WDR26, WDR3, WDR43, WDR49, WDR59, WEE1, WFDC2, WIPI1, WNT5A, WSB1, WWC1, WWTR1, XAF1, XPO6, XPR1, XRCC5, YAF2, YBEY, YBX3, YIF1A, YME1L1, YOD1, YPEL5, YTHDC1, YWHAG, ZBTB10, ZBTB11, ZBTB16, ZBTB21, ZBTB25, ZBTB35, ZBTB43, ZBTB48, ZC3H7A, ZC3H8, ZC3HAV1, ZCCHC8, ZCRB1, ZDHHC11, ZDHHC11B, ZDHHC2, ZDHHC21, ZFAND5, ZFC3H1, ZFP36, ZFP36L2, ZG16B, ZMAT1, ZMYM5, ZMYND15, ZNF121, ZNF124, ZNF160, ZNF207, ZNF236, ZNF276, ZNF296, ZNF3, ZNF335, ZNF384, ZNF426, ZNF430, ZNF431, ZNF440, ZNF451, ZNF493, ZNF503, ZNF512B, ZNF514, ZNF516, ZNF524, ZNF552, ZNF561, ZNF562, ZNF580, ZNF587, ZNF608, ZNF658, ZNF678, ZNF699, ZNF701, ZNF704, ZNF714, ZNF750, ZNF785, ZNF791, ZNF793, ZNF844, ZNF891, ZNFX1, ZNG1A, ZNG1E, ZRANB1, ZSCAN29, ZSWIM4, ZSWIM6

Column: 44321_2026_502_MOESM3_ESM.xlsx-Table_EV2-Unnamed_37
Genes (218): AAK1, ACTB, ACTG1, ADD3, ADGRG1, AGR2, AKAP13, AKNA, ANKRD12, ANKRD28, APRT, ARAP2, AREG, ARGLU1, ARID1A, ARL4C, ATM, ATP5MC3, ATP5MG, ATP5PF, ATP6V0E1, BCL9L, BCLAF1, BHLHE40, BPIFB1, BPTF, BTF3, CAST, CCDC88C, CCL4, CD2, CD226, CD52, CD63, CD74, CD9, CDK13, CELF2, CEMIP2, CEP78, CFL1, CHD1, CLEC2D, CLIC1, CNOT6L, COX4I1, CREBRF, CTSC, CTSW, CXCR4, CYTH1, DBI, DDX17, DDX3Y, DIP2A, DNAJB6, DYNC1H1, DYNLL1, EIF4A1, ERP29, FAM133B, FCGR3A, FGL2, FMNL1, FNBP4, FOSL2, FTL, FXYD3, GK5, GLIPR2, GNG2, GNLY, GNPTAB, GPR65, GSAP, GSTP1, GZMH, H2AZ1, HELZ, HINT1, HLA-A, HLA-C, HLA-DPB1, HLA-DQA1, HLA-DQB1, HLA-DRA, HLA-E, HNRNPH1, HP1BP3, HSPE1, IDS, IGF2R, IQGAP1, ITGAL, ITGB2, ITSN2, IVNS1ABP, JUNB, KLF6, KLRC2, KLRD1, KLRF1, KMT2E, KRT19, LAIR2, LCK, LCN2, LPCAT1, LRRFIP1, LY6E, MACF1, MBNL1, MSMB, MUC5AC, MYBL1, MYL6, MYO1F, MYOM2, N4BP2L2, NACA, NFATC2IP, NFE2L2, NFKBIA, NME2, NR3C1, NR4A2, OGA, OGT, PABPC1, PCSK7, PDE4D, PFDN5, PFN1, PIGR, POLR2J3, POMP, PPP1R12A, PPP1R18, PPP2R5C, PPP4R3A, PREX1, PRF1, PRMT1, PRPF38B, PRR5L, PSMB9, PSME2, PTGDS, PTGER4, PTPN12, PTPN4, PTPRC, PTPRE, PYHIN1, RACK1, RBM39, RBM5, RBM6, RNF125, RNF168, RORA, S100A10, S100A11, S100A6, SAP18, SCAF11, SCGB3A1, SDCBP, SDF2L1, SEC11A, SERF2, SERPINB3, SF3B5, SH3BGRL3, SLFN12L, SLPI, SMARCA2, SMCHD1, SNRNP200, SNRPB, SNRPF, SORL1, SPN, SPOCK2, SPON2, SRSF11, STK17B, STK4, SUB1, SYNE1, SYNE2, SYNGR1, SYTL3, TAGAP, TCF25, TFF3, TGFBR3, TIGIT, TIPARP, TOMM6, TPT1, TSPO, TXK, UBB, UBC, UBR2, UQCRH, UTRN, VAMP2, VPS13C, VPS4B, WAC, WFDC2, ZBTB16, ZEB2, ZFP36, ZNF207, ZNF800

Column: 44321_2026_502_MOESM3_ESM.xlsx-Table_EV2-Unnamed_46
Genes (334): ACTB, ACTG1, ADAM19, AGR2, AHNAK, AKAP13, AKAP9, ALOX5AP, ANKRD28, ANTXR2, ANXA1, APOL6, ARAP2, ARHGEF1, ARID1B, ARID5B, ARL4C, ATF7IP, ATM, ATOSA, ATP2B1, ATP5F1E, ATP5MC2, ATRX, ATXN1, BDP1, BHLHE40, BIRC3, BIRC6, BPIFA1, BPIFB1, BPTF, BRD4, BTG1, C16orf54, C1orf56, CAB39, CACYBP, CAPG, CASP8, CAST, CBFB, CBLB, CCDC167, CCDC88B, CCL3L1, CCL4, CCND2, CCNL1, CD247, CD44, CD63, CD74, CD9, CDC42SE1, CEMIP2, CFL1, CFLAR, CHORDC1, CITED2, CKLF, CLEC2D, CLIC1, CNBP, CNOT6L, COX8A, CREM, CRIP1, CST7, CTLA4, CTSW, CXCL8, CXCR4, CYTH1, DCK, DDIT4, DDX3Y, DENND4A, DHX36, DIP2A, DNAJB1, DNAJB6, DOCK8, DUSP1, DUSP2, EEF1B2, EIF1, EIF2AK2, EIF3A, EIF4A1, ELF1, EML4, EPB41, ETS1, EZR, FABP5, FAM107B, FAM133B, FAM3D, FKBP5, FNBP1, FOSL2, FOXP1, FTL, FUS, FXYD3, FXYD5, FYB1, G3BP2, GADD45B, GBP2, GIMAP4, GIMAP5, GLIPR1, GNG2, GNLY, GPR171, GPR183, GPR65, GPRIN3, GSPT1, GSTA1, GSTP1, GZMA, GZMH, GZMK, H1-10, H2AX, HELB, HELZ, HERC1, HERC4, HLA-C, HLA-DRB1, HNRNPAB, HNRNPH1, HNRNPU, HP1BP3, HSPA1A, HSPA1B, HSPD1, HSPE1, HSPH1, ID2, IDS, IER2, IFI16, IFI27L2, IFI6, IKZF3, IL10RA, INPP5D, INTS6, IQGAP1, IQGAP2, ITGA4, ITGAL, ITGB1, ITK, IVNS1ABP, JAK1, JMJD1C, JUN, JUNB, JUND, KAT6A, KLF2, KLF6, KMT2C, KMT2E, KRT10, KRT19, KRT8, LAG3, LAPTM5, LCN2, LDLR, LGALS1, LGALS3, LITAF, LMAN2, LRRC8C, LRRFIP1, LSP1, LYST, MACF1, MAF, MARCKSL1, MCUB, MPHOSPH8, MSI2, MSMB, MSN, MUC5AC, MXD1, MYADM, MYO1F, N4BP2L2, NACA, NAMPT, NAP1L4, NCKAP1L, NCOA3, NDUFB1, NFKBIZ, NICOL1, NME2, NPIPB5, OGT, OXNAD1, PABPC1, PAIP2, PBXIP1, PCM1, PCSK7, PDE3B, PET100, PFDN2, PFDN5, PFN1, PHC3, PHIP, PHLDA1, PIGR, PLCG2, PMAIP1, POLR2J3, PPP1CB, PPP1R10, PPP2R5C, PPP4R3A, PRF1, PRKAR1A, PRKX, PRMT2, PRP4K, PRPF38B, PSMA2, PSMB9, PTGER4, PTPRC, PYHIN1, RAB27A, RACK1, RALGAPA1, RBM33, RBM5, RBMS1, REL, RESF1, RGCC, RIPOR2, RNF125, RNF149, RNF213, RORA, RSRP1, S100A10, S100A11, S100A6, SAMD3, SAMHD1, SAMSN1, SAP18, SARAF, SAT1, SCAF11, SCGB1A1, SCGB3A1, SDCBP, SERINC5, SERPINB3, SERTAD1, SFPQ, SIRAL2, SLA, SLC2A3, SLC38A2, SLC4A7, SLC5A3, SLPI, SMCHD1, SMG1, SOCS1, SORL1, SP110, SPAG9, SPEN, SPTY2D1, SRSF3, ST3GAL1, STK17B, STK4, SYNE2, SYTL2, TAF1D, TAGAP, TAOK3, TBL1XR1, TENT5C, TFF3, TIPARP, TMC8, TMEM181, TMF1, TMSB10, TNFAIP3, TOMM7, TPT1, TRIM22, TSPAN1, TUBA1B, TUBB4B, TUT4, TXNIP, UBB, UBC, UBE2D3, UBE2S, UBR2, UTRN, VIM, VMP1, VPS13C, WFDC2, WIPF1, WNK1, XAF1, XCL1, YWHAB, ZEB2, ZFP36, ZFP36L2, ZNF207

Column: 44321_2026_502_MOESM3_ESM.xlsx-Table_EV2-Unnamed_55
Genes (300): ABHD5, ACTG1, AGR2, AKAP7, AMD1, ANK3, ARID1B, ARL6IP5, ARPC1A, ASB3, ATF3, ATP13A3, ATP5MC3, ATP5ME, ATP6AP2, ATP6V0B, ATP6V0E1, ATP6V1F, ATP6V1G1, ATRAID, BAZ2B, BCAP31, BIK, BPIFA2, BPIFB1, BRD2, BRI3, BTG2, C12orf75, C19orf33, C1QBP, C6orf62, CAT, CBR1, CCDC14, CCNL1, CD24, CD59, CD63, CD74, CD81, CDA, CELF1, CFTR, CHCHD2, CIB1, CITED2, CLCNKB, CLDN3, CLIC1, CLTA, CLTB, CNTN3, COL6A1, COX5A, COX5B, CRYBG3, CSTB, CXADR, CXCL1, DBI, DCTN3, DDOST, DDR1, DDX17, DDX5, DHCR7, DHX15, DNAJB1, DNAJC3, DSP, DUSP1, ECE1, EFHD2, EFNB2, EGR1, EPC1, EPCAM, FAM114A1, FAM133B, FAM3B, FDPS, FHL2, FOS, FOSB, FOXD1, FOXP1, FTH1, FTL, FUS, FUT2, FXYD3, GALNT3, GATAD1, GNA11, GNB2, GNG11, GOLM1, GPM6B, GPX4, GSN, H1-10, H2AC6, H2AJ, HACD3, HES1, HEXIM1, HIF1A, HLA-A, HLA-C, HLA-DPA1, HLA-DPB1, HLA-DQA1, HLA-DQB1, HLA-DRA, HLA-DRB1, HNRNPH1, HNRNPUL1, HSPA1A, HSPA1B, HSPA2, HSPA8, ID1, ID2, ID3, ID4, IDH2, IER2, IFI27, IFT172, IGFBP5, IL32, IMPA2, INTS6, IQGAP2, ITIH5, ITM2B, ITPRID2, IVNS1ABP, JUN, JUNB, JUND, KDELR1, KLF2, KLF4, KLF6, KRT18, KRT19, KRT7, KRT8, KRTCAP3, LCN2, LIMA1, LITAF, LMO3, LMO4, LUC7L3, MAF, MAP1LC3A, MCF2L, MCL1, MDH2, MFSD6L, MGST3, MIF, MKLN1, MKNK2, MORF4L2, MPG, MSMB, MUC1, MUC5AC, MYL12B, MYL6, NACA, NAMPT, NCALD, NCAM1, NDUFA7, NDUFS5, NF1, NFIA, NFKBIZ, NICOL1, NME2, NOTCH2, NPC2, NR2F2, NR4A1, NRARP, OPTN, OTULINL, PABPN1, PARK7, PBX3, PCLO, PCMTD1, PDIA3, PDLIM1, PERP, PFDN5, PFKP, PHF20L1, PIGR, PIM3, PLEKHF2, PLPP2, PNISR, PNPLA8, POSTN, PPP1CA, PPP1R14B, PPP2CB, PRDX5, PRPF38B, PRRC2B, PSMA2, PSMB5, PSMB9, PSMD8, PTPN2, QPCT, RAB11FIP1, RAB13, RACGAP1, RACK1, RBBP6, RBM25, RBM8A, REEP5, RGS10, RGS2, RHOB, RNF19A, RPRM, S100A10, S100A11, S100A6, SCGB1A1, SCNN1B, SEC11C, SERF2, SERPINB3, SFPQ, SINHCAF, SKAP1, SLC12A2, SLC25A3, SLC35F5, SLC43A2, SLCO3A1, SLPI, SMC5, SMG1, SMPDL3A, SMS, SNRNP70, SNRPD2, SOCS3, SORL1, SOX4, SREBF1, SRSF3, SRSF5, SRSF6, ST14, SUMO2, SYNE2, TAPBP, TCF4, TFF3, THBS1, TM4SF1, TMED9, TMEM106C, TMEM258, TMEM265, TMEM59, TMEM61, TMEM64, TMPRSS11E, TMPRSS4, TOB1, TOMM20, TOMM7, TPM1, TPT1, TSPAN1, TSPO, TTC39B, UBB, UBC, WFDC2, WSB1, YBX3, ZBTB20, ZFP36, ZFP36L1, ZNF431, ZNF844

Column: 44321_2026_502_MOESM5_ESM.xlsx-Table_EV4-Table_EV4_Sequences_of_primers_for_quantitative_real-time_PCR
Genes (19): ACTB, CCL2, CCP110, CXCL2, CXCL3, DNAH5, IFNB1, IFT88, IL1B, IL6, ISG15, MX1, OAS1, RSPH4A, RSPH9, TNF, TUBA1B, TUBA4A, TUBB4B
